Paper: PMC5146665
Gene lists read by software from the paper's tables and supplementary files (Rummagene). Names were converted to human gene symbols, whatever the organism studied; row order is not kept.

Column: srep38624.nxml--Strategy
Caption: other organisms, and/or to be associated with the protection against replication- and oxidative- stress (**Table 3**)  Known functions of DNA-repair and DNA-metabolism genes, DE at higher levels in Spalax compared to ratAvailability of replication factorsPOLA1,2RFC3,5FEN1POLGEnhanced repair of mismatched bases during replicationMSH6PMS2WRNRPAStabilizing stalled forksTOPBP1TIMELESSRepair lesions that may stall the replication forkNTHL1PNKPSMUG1UNGALKBH2MPGRNA:DNA hybridsBRCA2Collapsed-fork restart, DSBs and ICL repairATMMDC1EYA3HRTOP3ARAD51CXRCC3NSMCE1FA**FANCD2FANCARUVBL1TSLUSP1
Genes (26): ALKBH2, ATM, BRCA2, EYA3, FANCA, FANCD2, FEN1, HR, MDC1, MPG, MSH6, NSMCE1, NTHL1, PMS2, PNKP, POLG, RAD51C, RUVBL1, SMUG1, TIMELESS, TOP3A, TOPBP1, UNG, USP1, WRN, XRCC3

Column: srep38624-s4.xls-lrPath-RNA-Enrich_mm-DB-Name
Caption: Supplementary Dataset 3
Genes (214): ADRM1, AIP, ATF4, ATP6AP1, BAK1, BAX, BCAS3, BIN2, BLM, BLMH, CBLB, CD1D, CEBPE, CENPU, CNN1, DAZAP2, DCP2, DDIT4, DDX3X, DNAJB14, DNAJC3, DOCK3, DYNLT1, EEF1B2, EEF1D, EFCAB7, EIF1AX, EIF2B1, EIF2B2, EIF2B3, EIF2B4, EIF2B5, EIF2S1, EIF2S2, EIF2S3, EIF3A, EIF3B, EIF3C, EIF3D, EIF3E, EIF3F, EIF3G, EIF3H, EIF3I, EIF3J, EIF3K, EIF4A1, EIF4A2, EIF4A3, EIF4B, EIF4H, EIF5, EIF5B, ERO1A, ETF1, FAM107A, FAU, FBXL13, FXR2, GRB10, GRSF1, GSN, GSPT2, H2AC4, HAP1, HELQ, HJURP, HK1, HMGA2, INS, KANSL1, KIAA1549, KIR3DL1, KIR3DS1, KLKB1, LAPTM5, LITAF, MAFA, MCL1, MIS18A, MIS18BP1, MPP3, MRE11, NAP1L1, NDUFA5, NEDD4, NEDD8, NFE2, NKX2-2, NPM1, OIP5, OTC, PAX3, PDX1, PELO, PGM3, PITPNA, PLEKHA5, PLN, POLL, PQBP1, PRIM1, PRPSAP2, RAD50, RBBP4, RPA4, RPL10, RPL10A, RPL11, RPL12, RPL13, RPL13A, RPL14, RPL15, RPL17, RPL18, RPL18A, RPL19, RPL21, RPL22, RPL23, RPL23A, RPL24, RPL26, RPL26L1, RPL27, RPL27A, RPL28, RPL29, RPL3, RPL30, RPL31, RPL32, RPL34, RPL35, RPL35A, RPL36, RPL36A, RPL37, RPL37A, RPL38, RPL39, RPL3L, RPL4, RPL41, RPL5, RPL6, RPL7, RPL7A, RPL8, RPL9, RPLP0, RPLP1, RPLP2, RPS10, RPS11, RPS12, RPS13, RPS14, RPS15, RPS15A, RPS16, RPS17, RPS18, RPS19, RPS2, RPS20, RPS21, RPS23, RPS24, RPS25, RPS27A, RPS28, RPS29, RPS3, RPS3A, RPS4X, RPS4Y1, RPS5, RPS6, RPS7, RPS8, RPS9, RUVBL1, SCNN1A, SCNN1B, SCNN1G, SEC11A, SEC11C, SERF2, SGK1, SPCS1, SPCS2, SPCS3, SPEG, SRP68, SRP9, SSR2, STT3A, TOMM20, TOMM70, UBA52, UBAP2L, UBC, UBE2D2, UBE2L3, UBE2V2, UBOX5, UBQLN2, UCP1, UTP14A, VDAC1, ZCCHC10, ZNF408
